Source: Rummagene, which extracts columns of genes from supplementary tables. Genes are given as human symbols even where the study used another organism, and not in the table's order.

Genes (6): HRH4, SUCNR1, LPA, ADGRE3, GPRC5A, HTR2B
Column: fimmu-10-02031.nxml--Receptorabbreviation
Caption: Other Macrophage-Expressed GPCRs (**Table 2**)  Other macrophage-expressed GPCRHRH4HTR2BEMR3AT1 – AT4SUCNR1MRGPCRFETA, B1, B2, CLPA5 or GPR92GPCR5A

Paper: PMC6718513
